Paper: PMC4305219
Source: Rummagene, which extracts columns of genes from supplementary tables. Genes are given as human symbols even where the study used another organism, and not in the table's order.

Column: 12859_2014_Article_426.pdf-10-Gene; 12859_2014_Article_426.nxml--Unnamed_4
Caption: We also correlated the discovered group-specific patterns with ovarian cancer genes. We found **1**  Group-specific CNV patterns detected by SubPatCNV on TCGA ovarian cancer dataBMPR2UNC5CBANK1MTUS2DLEU1RNASEH2B
Genes (5): BANK1 BMPR2 MTUS2 RNASEH2B UNC5C
